Paper: PMC12713417
Gene lists read by software from the paper's tables and supplementary files (Rummagene). Names were converted to human gene symbols, whatever the organism studied; row order is not kept.

Column: fphar-16-1695543.nxml-TABLE_2-Gene_symbol
Genes (14): ALDH1A2 CADM3 CDH4 CRHR2 HOXB6 IL22 MAPK15 MC2R MEGF10 NOXO1 PROP1 SGCA TACC2 TRIM54
